Paper: PMC7875371
Source: Rummagene, which extracts columns of genes from supplementary tables. Genes are given as human symbols even where the study used another organism, and not in the table's order.

Column: pone.0246847.s001.docx-0-Gene_Symbol
Caption: and epithelial cell related (ASCL2, CYP17A1, ELF5, HAND1, HSD17B1, KRT8, TEAD4). Primer sets (see **S1 Table**)  Primers used with the Fluidigm BioMark qPCR platform.(DOCX)  Click here for additional data file
Genes (48): ASH2L, GAPDH, BCL2L1, IGF2, TEAD4, ELF5, KLF4, NANOG, DNMT3B, ZP3, HDAC3, HSP90AA1, NDN, BMP15, GDF9, HAND1, EHMT2, DMAP1, SIRT1, NNAT, NOBOX, PEG10, ZAR1, GRB10, XIAP, ATM, MOS, HPRT1, RPN1, EZH2, KRT8, CASP3, GNAS, ASCL2, MYC, SRY, DNMT1, EIF4A1, LIN28A, IGF2R, DNMT3A, POU5F1, SOX2, UBE3A, CYP17A1, HSD17B1, TP53, TAF11

Column: pone.0246847.s002.docx-0-Gene_symbol
Caption: and Chamber III, 67 transcripts were found to be differentially expressed at FDR 0.05 (**S2 Table**)  List of genes for RNA-sequencing data found to be significantly differentially expressed in cells exposed to silver ions and control.(DOCX)  Click here for additional data file
Genes (49): NPTX2, NEFM, PLEKHA7, MT-ND6, MT-CO1, DNAJA4, RASD1, MT2A, MT-ATP8, MT-CYB, STXBP6, GADD45G, MT-ND3, GPN2, CNTLN, RSPO4, GOT1, BRAT1, ZFAND2A, CCDC181, SALL3, RDH12, MT-ND4, AREG, RND1, CHGB, LIF, CDCA5, MRPL47, MMP25, MT-ND1, TRUB1, MMP3, NHP2, MT-ND5, MT-CO2, MT-ATP6, INHBE, TMEM229A, LUC7L3, CRYAB, STING1, RASGRP4, ATF3, MT-ND2, HSPA2, MT-ND4L, MT-CO3, ETS1
